Paper: PMC5095080
Source: Rummagene, which extracts columns of genes from supplementary tables. Genes are given as human symbols even where the study used another organism, and not in the table's order.

Column: oncotarget-07-37331.nxml--Gene_name
Caption: Alkylating agents, including BCNU (**1**)  Promoter region methylation of DNA damage repair genesMGMTXRCC1TDGMED1OGG1WRNXPCERCC1hHR23BXPGMLH1MSH2MSH3XRCC5BRCA1BRCA2SRBCFANCFFANCCFANCLATMCHFRP16RASSF1ACHK2FHITGPX3GST-Pi
Genes (25): FANCC, MGMT, MED1, FHIT, FANCF, ERCC5, MSH3, TDG, CHEK2, XPC, XRCC1, BRCA2, CDKN2A, MLH1, CHFR, FANCL, OGG1, WRN, RASSF1, GPX3, ATM, XRCC5, ERCC1, BRCA1, MSH2
